Paper: PMC7714682
Gene lists read by software from the paper's tables and supplementary files (Rummagene). Names were converted to human gene symbols, whatever the organism studied; row order is not kept.

Column: 41380_2019_Article_528.nxml--HGNC_symbol
Caption: original version of this article, decimal places were accidentally omitted for all of the ‘Log**2**  Transcriptome analysis of differentially expressed genes in hiPSCs-derived cortical neuronsRPL10P9ZNF132DNM1P46MT-RNR1MYPNABCC2APOL3ITGAXMT-TS1TMEM217CDH5NSFP1CBWD1FAM221BSNORD115-5MTND2P28KIAA1324LCLEC20AGPRC5AMGAMMT-ATP6LILRB2OR2T11SCARNA3TREM1ASIPRIMBP2
Genes (19): OR2T11 MT-ATP6 TMEM217 FAM221B CLEC20A MYPN ITGAX ELAPOR2 TREM1 CDH5 MGAM ASIP ABCC2 APOL3 LILRB2 ZNF132 RIMBP2 ZNG1A GPRC5A
